Source: Rummagene, which extracts columns of genes from supplementary tables. Genes are given as human symbols even where the study used another organism, and not in the table's order.

Genes (28): ICOSLG IL27 SH2B3 CTSH FUT2 RASGRP1 CD226 GPR183 CCR7 INS CCR5 TYK2 BACH2 AFF3 IKZF1 BCAR1 PTPN2 PTPN22 IL10 IL2RA IKZF4 CTLA4 DEXI IL7R UBASH3A GLIS3 CD69 IFIH1
Column: nihms665498.nxml--Candidate_gene
Caption: 44 regions at P ≤ 3.23 × 10−7 (an ImmunoChip Bonferroni-corrected P < 0.05; **Table 1**)  T1D associated loci on ImmunoChip. The most associated SNP in a region is shown, together with the effect of the minor allele relative to major. Where secondary associations are found, they are conditional on SNPs shown in the column “condition”. For previously known loci, the r2 between our lead SNP and previously reported index SNPs is shown. Novel loci, at P < 3.23 × 10−7, are indicated by “*”. Alleles are shown major > minor. MAF=minor allele frequency. rs689 (11p15.5, INS) data obtained from previous TaqMan genotyping. Named candidate genes are genes for which there is additional evidence that they might be causal, or that they encode proteins with known immune functions that are part of the immune pathways already identified as involved in T1D pathogenesis. Since SNPs may alter enhancer sequences distant from the target gene, we have not named a gene (or a non-coding RNA) if the only evidence for a causal role is that the peak of SNP association lies in or very near a gene (unless those SNPs alter coding-sequence or splice signals in a potentially functional way). For example, RNLS at 10q23.31 has no established role in the immune system and there is currently no specific functional data linked this gene to T1D etiologyPTPN22IL10AFF3IFIH1CTLA4CCR5IL2, IL21IL7RBACH2IKZF1GLIS3IL2RAINSCD69IKZF4SH2B3GPR183RASGRP1CTSHIL27DEXIBCAR1IKZF3, ORMDL3, GSDMBCCR7PTPN2CD226TYK2FUT2UBASH3AICOSLGC1QTNF6, RAC2

Paper: PMC4380767
